Gene lists read by software from the paper's tables and supplementary files (Rummagene). Names were converted to human gene symbols, whatever the organism studied; row order is not kept.

Genes (5): EPCAM MLH1 MSH2 MSH6 PMS2
Column: v319.xml-Extended_Data_Table_4-Germline_Mutation

Paper: PMC10870255
